Gene lists read by software from the paper's tables and supplementary files (Rummagene). Names were converted to human gene symbols, whatever the organism studied; row order is not kept.

Genes (45): PRSS56, PTGFR, SHH, AFP, SPRR3, CNTNAP4, GBP2, TNNI1, DAPL1, SERPINB2, DCN, ST18, MKRN3, MLC1, WNT7A, HSPB7, MMP10, GASK1B, VSX2, FGB, APOA4, TPPP3, SPARCL1, TBX2, MYL7, COL3A1, BIRC7, CDKN2B, LEFTY2, WNT10A, DCT, MLN, TMPRSS3, S100A9, TTR, PDK4, CD300LG, NR2E1, MMP1, TMEM176A, ASCL1, FOXE1, TECRL, XAGE2, ESM1
Column: mmc1.pdf-29-Unnamed_0; mmc2.pdf-40-Unnamed_0

Genes (30): CRHBP, HOXB2, ANO4, TEX11, METTL27, NPY, MYOM2, UGT2B11, KLHL32, ASB12, TNS4, WNT1, GSTA2, ERVFRD-1, TMEM176B, HOXB9, HOXA13, PHACTR3, GAS2L1, ATP4A, CD44, SAMD13, ADGRF5, TBX4, LINGO2, RBP5, SOX10, SLCO5A1, GRP, PHLDA2
Column: mmc1.pdf-31-Unnamed_0; mmc2.pdf-42-Unnamed_0

Genes (52): CTNND2, TRERF1, NCAM1, PRR36, TLL2, DPYSL5, CIC, MASP1, SRCAP, SEMA5B, SP2, OTOA, CREG1, CCN1, MAP1B, GRIK3, BICRA, MAGEA11, RAI1, ADGRB2, INPP5E, GNL3L, ASTN1, C2CD2L, TMEM94, MST1, HERC5, NPR3, TSN, ZNF628, DOCK3, ZNF462, APC2, BCORL1, ZFP41, C1orf87, GNG11, HERC6, TNNI1, TSC1, GNAO1, TTLL3, MAPK7, ARHGEF4, STX1B, SETD1B, RERE, ARC, PTCH2, UGT2B11, CASKIN1, PMAIP1
Column: mmc1.pdf-32-Unnamed_0; mmc2.pdf-43-Unnamed_0

Paper: PMC12461651
